Paper: PMC4040986
Gene lists read by software from the paper's tables and supplementary files (Rummagene). Names were converted to human gene symbols, whatever the organism studied; row order is not kept.

Column: supp_evu073_Soo_GBE_Supplementary_Tables.pdf-19-Unnamed_5
Caption: Supplementary Data
Genes (8): PGD, KLK15, PGLS, G6PD, CS, RPIA, RPE, TKT
